Paper: PMC3619023
Source: Rummagene, which extracts columns of genes from supplementary tables. Genes are given as human symbols even where the study used another organism, and not in the table's order.

Column: v1.xml-Table_1-AntigenTarget
Genes (6): CD33, CD52, CTLA4, EGFR, ERBB2, VEGFA
